Paper: PMC13647849
Gene lists read by software from the paper's tables and supplementary files (Rummagene). Names were converted to human gene symbols, whatever the organism studied; row order is not kept.

Column: 12943_2026_2716_MOESM2_ESM.xlsx-Table_S1_-_DE_proteins_HC-Supplementary_Table_S1_Plasma_proteins_enriched_in_LS_vs_HS
Genes (414): ABL1 ACTA2 ACTN4 ADAMTS13 ADAMTS8 ADH4 ADM AGRN ANXA5 APP ARTN ASAH2 ASGR1 ATOX1 ATP5IF1 ATP6AP2 ATP6V1D B4GALT1 BAIAP2 BAX BCL2L11 BLMH BRK1 BSG BST2 BTN3A2 C1QA C4BPB CA12 CA13 CA6 CALB1 CAPG CBLN4 CCL14 CCL15 CCL2 CCL20 CCL28 CCL3 CCL4 CCL5 CCL8 CCN2 CCN4 CD14 CD177 CD22 CD27 CD274 CD276 CD300C CD300E CD300LF CD302 CD34 CD40 CD46 CD59 CD74 CD79B CD93 CDC27 CDCP1 CDH1 CDH3 CDKN1A CDON CES2 CES3 CHI3L1 CKAP4 CLEC14A CLEC1A CLEC1B CLEC5A CLEC7A CLPP CLTA CNDP1 CNTN3 CNTN4 CNTN5 COX5B CPXM1 CR2 CRELD2 CRH CRIM1 CRNN CSF1 CSF3 CST3 CSTB CTRC CTSB CTSL CXADR CXCL1 CXCL11 CXCL16 CXCL5 CXCL8 DAB2 DBI DCBLD2 DCN DCTN2 DCTPP1 DCXR DDR1 DFFA DIABLO DKK1 DLL1 DNER DNMBP DPP4 DPY30 DSC2 DSG2 DTX3 EBAG9 EDA2R EFNA1 EFNA4 EGFR EGLN1 EIF4G1 ELOA ENAH EPHA2 EPHB4 EPO ERBB2 ERBIN ESAM ESM1 EZR F11R F2R FAM3C FASLG FCAR FCGR2A FCRL1 FCRLB FKBP4 FKBP5 FOLR2 FRZB FSTL3 FUS FXN GALNT7 GAS6 GDF15 GFAP GFER GFRA1 GH1 GOLM2 GP6 GPA33 GPC5 GPKOW GPR37 GRPEL1 GSTA1 GSTA3 GSTP1 GYS1 HAVCR2 HBEGF HEXIM1 HLA-E HMOX2 HPCAL1 HSPA1A HSPB6 HTRA2 HYOU1 ICA1 ICAM2 IFNGR1 IGFBP1 IGFBP2 IGFBP4 IGSF8 IL10 IL10RB IL12RB1 IL15 IL15RA IL17C IL17RB IL18BP IL1R1 IL2RA IL33R IL4R IL6 IL7 ING1 IRAK1 ITGA11 ITGAM ITGAV ITGB1 ITGB5 ITGB7 ITIH3 JUN KLK4 KRT18 KRT19 L1CAM LAIR1 LAMP2 LAT LAYN LBP LBR LCN2 LEP LGALS8 LGALS9 LIF LILRA5 LILRB2 LILRB4 LRIG1 LRP11 LRRN1 LTBP2 LTBR LY75 MAD1L1 MANSC1 MAPK9 MAPT MASP1 MATN3 MAVS MAX MCFD2 MDGA1 MDK MED18 MEP1B METAP1D MILR1 MMP1 MMP13 MPHOSPH8 MSTN MVK MZB1 NAAA NBL1 NBN NDRG1 NDUFS6 NECTIN2 NECTIN4 NEFL NELL1 NID1 NID2 NINJ1 NPDC1 NPPB NPY NRP1 NUCB2 NUDC NUDT5 PADI2 PAG1 PAMR1 PARP1 PBLD PDCD5 PDGFA PDGFRA PDLIM7 PFDN2 PGF PI3 PIK3IP1 PILRA PILRB PLA2G10 PLA2G2A PLAUR PLIN3 PLXDC1 PODXL2 POLR2F PPIB PPP1R2 PPP1R9B PPP3R1 PQBP1 PRDX3 PREB PRKAB1 PRL PRTG PRTN3 PSG1 PSIP1 PTK7 PTPN1 PTPRF PTX3 PVR PXN RCOR1 REG1A REG1B REG3A RELT RETN ROBO2 RRM2 RSPO3 S100A11 SAMD9L SCAMP3 SCARB2 SCARF1 SCARF2 SCRN1 SDC1 SELPLG SERPINA11 SERPINA9 SERPINB1 SERPINB6 SERPINE1 SIGLEC1 SIGLEC10 SIGLEC5 SIRPB1 SLAMF6 SLC16A1 SLC27A4 SLC39A14 SMOC1 SORCS2 SPINK1 SPINK4 SPINT2 SPON1 SPON2 SPP1 SRP14 SSC4D ST3GAL1 ST6GAL1 STC1 STK24 STX4 STX6 STX8 TARBP2 TBC1D5 TBL1X TCL1A TDRKH TFF3 TGFA TGFB1 THBD THBS2 THPO TIMP1 TINAGL1 TMSB10 TNC TNFRSF10A TNFRSF10B TNFRSF11A TNFRSF12A TNFRSF14 TNFRSF1A TNFRSF1B TNFRSF21 TNFRSF6B TNFRSF8 TNFSF11 TNFSF13 TREM2 TRIAP1 TRIM5 TXLNA TXNDC15 TXNDC5 ULBP2 VCAM1 VCAN VEGFA VEGFC VEGFD VIM VSIG4 VSTM1 VWA1 WAS WFDC2 WFIKKN1 YES1 ZBTB17

Column: 12943_2026_2716_MOESM2_ESM.xlsx-Table_S2_-_signature_proteins-Supplementary_Table_S2_-_proteins_included_in_the_signature
Genes (22): CBLN4 CD34 CDON CNDP1 CNTN3 CNTN5 DPP4 GPC5 IDS ITGA11 ITGAV ITGB1 ITGB5 L1CAM LAMP2 LRRN1 MDGA1 MSTN PAMR1 PLXDC1 ROBO2 WFIKKN1

Column: 12943_2026_2716_MOESM2_ESM.xlsx-Table_S6_-_mediators-Supplementary_Table_S6_Proteins_consistently_positively_associated_with_sarcopenia_probability_SP_across_all_cohorts
Genes (284): ABL1 AGR2 AHCY AIF1 AKR1B1 AKT3 ANGPTL4 AREG ARHGEF12 ASGR1 ATOX1 ATP5IF1 ATXN10 AXIN1 BACH1 BAX BCR BRK1 C2CD2L C4BPB CA13 CALB1 CALCOCO1 CASP3 CC2D1A CCL14 CCL23 CCL28 CCL3 CCL4 CCL7 CD14 CD300E CD40 CD63 CD69 CDC27 CDC37 CEACAM21 CETN2 CGREF1 CHGB CHI3L1 CIAPIN1 CKAP4 CLEC1B CLEC5A CLPP CNST COMT COX5B CPXM1 CRACR2A CRKL CSF1 CST7 CSTB CTSB CXCL13 CXCL16 CXCL8 DAB2 DBI DBNL DECR1 DFFA DNAJA2 DNAJB8 DNMBP DOK2 DPY30 EBAG9 EGF EGLN1 EIF4G1 ENAH ENO1 EPO ERBIN F11R FADD FKBP4 FKBP5 FMR1 FOXO1 FOXO3 FST FXN FYB1 GBP2 GBP4 GFRA1 GH1 GNE GOPC GP2 GP6 GPKOW GRAP2 GRPEL1 GSTP1 GYS1 HEBP1 HEXIM1 HNRNPK HPCAL1 HSPA1A HSPB1 HTRA2 ICA1 IGFBP1 IGFBP2 IKBKG IL10 IL15 IL19 IL1B IL2RA IL33R IL4R IL5 IL6 ILKAP INPPL1 IQGAP2 IRAK1 IRAK4 ITGB1BP2 ITIH3 KIFBP KRT19 LACTB2 LAT2 LBP LGALS8 LGMN LIF LRIG1 MAD1L1 MAEA MAGED1 MANF MAP3K5 MAP4K5 MAVS MCFD2 MDK MED18 MESD METAP1D MIF MITD1 MMP1 MMP10 MMP13 MMP8 MPHOSPH8 MSLN MZB1 MZT1 NCK2 NECTIN2 NPPB NUB1 NUDC NUDT5 OPTC OSMR PAEP PAG1 PDCD5 PDLIM7 PDP1 PFKFB2 PLA2G2A PLA2G4A PLAUR PLIN3 PMVK POLR2F PPME1 PPP1R12A PPP1R9B PRDX3 PREB PRKAB1 PRL PRTFDC1 PSME1 PTK7 PTPN1 PTPN6 PTX3 RABEPK RCOR1 REN RETN RHOC RNF41 RP2 RRM2 RWDD1 S100A12 SAMD9L SCAMP3 SCARF1 SCRN1 SDC1 SEMA4D SEPTIN9 SERPINA11 SERPINB1 SERPINB6 SERPINB9 SESTD1 SF3B4 SIGLEC10 SIRT2 SLC27A4 SLC39A14 SMOC1 SNAP23 SNAP29 SNX9 SPINK1 SPON2 SPP1 SPRY2 SRC SRPK2 SSB ST3GAL1 STK11 STK24 STK4 STX4 STX6 STX8 SUGT1 SULT1A1 TACC3 TARBP2 TBC1D23 TBC1D5 TBCB TBCC TBL1X TDRKH TFPI2 TGFA TIA1 TIMP1 TJAP1 TMSB10 TNC TNFRSF10A TNFRSF10B TNFRSF14 TNFRSF1A TNFRSF1B TNFRSF6B TNFRSF8 TNFSF13 TRIAP1 TRIM5 TST TXLNA TXNDC15 TXNDC5 TYMP USO1 VEGFA VPS53 VSIG4 VSTM1 VWA1 VWF WASF1 WFDC2 WWP2 XRCC4 YES1 ZBTB16 ZBTB17
